Paper: PMC8522509
Source: Rummagene, which extracts columns of genes from supplementary tables. Genes are given as human symbols even where the study used another organism, and not in the table's order.

Column: Data_Sheet_1.XLSX-proteingroups-Gene_names
Caption: of peanut allergy were recruited at the Department of Dermatology, University Hospital St. Pölten (**Supplementarey Table 1**)  Click here for additional data file
Genes (21): KRT16, SERPINA1, KRT74, FLG, ALB, KRT8, KRT2, LYZ, KRT6C, KRT9, KRT17, FLG2, HRNR, KRT77, KRT10, ALDOA, KRT27, KRT78, KRT1, KRT5, KRT14

Column: fpls-12-723363.nxml--Unnamed_0
Caption: (P46, P53, and P65). Six out of seven hydroxyproline residues passed the manual confirmation (**Table 3**)  Hydroxyproline residues found in N. benthamiana-made rAra h 2P23P43P46P50P53P65P67
Genes (5): TUFM, STXBP1, ARHGEF7, PTGES3, TP53
